Paper: PMC5521032
Source: Rummagene, which extracts columns of genes from supplementary tables. Genes are given as human symbols even where the study used another organism, and not in the table's order.

Column: main.nxml--disease
Caption: of Lübeck after being diagnosed by an expert neurologist for cerebellar disease (M.N.). In **Table 1**  Patients characteristicsSCA1SAOASCA6SCA17SCA3SCA4SCA7
Genes (6): ATXN7 PLEKHG4 ATXN1 ATXN3 CACNA1A TBP
